Paper: PMC12084365 (part 1 of 2)
Source: Rummagene, which extracts columns of genes from supplementary tables. Genes are given as human symbols even where the study used another organism, and not in the table's order.

Column: 41467_2025_59411_MOESM1_ESM.pdf-8-PISsGeu15do_bulk_counts_IFI44L
Genes (6): IFI44 IFI6 IFIT1 IFIT3 MX1 XAF1

Column: 41467_2025_59411_MOESM1_ESM.pdf-9-ISG15; 41467_2025_59411_MOESM1_ESM.pdf-10-ISG15
Genes (8): IFI44 IFI44L IFI6 IFIT1 IFIT3 IFITM3 MX1 XAF1

Column: 41467_2025_59411_MOESM1_ESM.pdf-11-ISG15
Genes (7): IFI44 IFI44L IFI6 IFIT1 IFIT3 MX1 XAF1

Column: 41467_2025_59411_MOESM1_ESM.pdf-13-CXCL6
Genes (9): CCL13 CD5 CD8A CXCL5 KITLG LTA NTF3 TNFRSF9 TNFSF12

Column: 41467_2025_59411_MOESM5_ESM.xlsx-ISG-Supplementary_Data_3
Genes (108): ABCA1 ACTA2 ADAR AIM2 APOL6 ASPRV1 BATF2 BST2 BTN3A1 CARD16 CCL8 CEACAM1 CHMP5 CMPK2 CPT1B CXCL10 DDX60 DHRS9 DHX58 DYNLT1 EIF2AK2 FBXO6 GADD45B GALM GBP1 GBP2 GBP3 GBP4 GBP6 HELZ2 HERC5 HERC6 HES4 HSH2D IDO1 IFI35 IFI44 IFI44L IFIH1 IFIT1 IFIT2 IFIT3 IFIT5 IFITM1 IFITM3 IRF7 IRF9 ISG20 LAP3 LGALS9 LY6E MOV10 MT1A MX1 NBN NCOA7 NMI NT5C3A OAS1 OAS2 OAS3 OASL OTOF PARP10 PARP12 PARP14 PARP9 PHF11 PSMB9 RBCK1 REC8 RHBDF2 RIGI RNF213 RSAD2 SERPING1 SOCS1 SP100 SP110 SP140 SPATS2L SRBD1 STAT1 STAT2 TAP1 TAP2 TCN2 TIMM10 TMEM140 TNFAIP6 TNFSF10 TRAFD1 TRANK1 TRIM21 TRIM22 TRIM38 TRIM5 TRIM56 TRIM6 TYMP UBE2L6 UNC93B1 WARS1 XAF1 ZBP1 ZC3HAV1 ZNF684 ZNFX1

Column: 41467_2025_59411_MOESM6_ESM.xlsx-annotated_clusters-Supplementary_Data_4_Top_100_Differentially_Expressed_Genes_DEGs_in_each_annotated_cluster_related_to_Figure_1c
Genes (97): AAK1 ABLIM1 ADTRP ANK3 AQP3 ARL4C BCL11B CAMK4 CCR7 CD2 CD27 CD28 CD3D CD3E CD3G CD40LG CD6 CDC14A CORO1B CYLD DGKA EEF1A1 EEIG1 EPB41 ETS1 EVL FHIT FYB1 GIMAP1 GIMAP7 ICOS IL32 IL6ST IL7R INPP4B ITGA6 ITK ITM2A LAT LCK LDHB LEF1 LEPROTL1 LTB MAL MGAT4A MLLT3 NCOR2 NOSIP NPM1 OCIAD2 OXNAD1 PIK3IP1 RCAN3 RETREG1 RGS10 RPL10A RPL11 RPL13 RPL14 RPL22 RPL3 RPL30 RPL31 RPL32 RPL34 RPL35A RPL36 RPL38 RPL5 RPL9 RPS12 RPS15A RPS16 RPS18 RPS2 RPS20 RPS21 RPS25 RPS27 RPS27A RPS29 RPS3 RPS3A RPS4X RPS6 RPS8 RPSA SARAF SATB1 TC2N TCF7 TESPA1 TNFRSF25 TPT1 TRABD2A TRAT1

Column: 41467_2025_59411_MOESM6_ESM.xlsx-annotated_clusters-Unnamed_2
Genes (100): A1BG ACTG1 ANTKMT BCL11B BTF3 C12orf57 CD2 CD27 CD3D CD3E CD3G CD7 CD8A CD8B CD96 CPNE2 CRTAM CTSW DNAJB1 DUSP2 EEF1A1 EEF1B2 GUK1 GYPC GZMM HCST HSP90AB1 HSPA8 IL32 IL7R LAT LCK LDHB LEF1 LEPROTL1 LRRN3 MGAT4A NCOR2 NELL2 NOSIP NPM1 NUCB2 OXNAD1 PASK PAXX PDE3B PPA1 PRKCH PRR5 RACK1 RGS10 RORA RPL10 RPL10A RPL12 RPL13 RPL13A RPL14 RPL15 RPL18 RPL19 RPL21 RPL23A RPL27A RPL28 RPL29 RPL3 RPL32 RPL4 RPL5 RPL6 RPL7 RPL7A RPLP0 RPLP1 RPS12 RPS14 RPS15A RPS16 RPS18 RPS19 RPS2 RPS24 RPS27A RPS3 RPS3A RPS4X RPS4Y1 RPS5 RPS6 RPS7 RPS8 RPSA S100B SPOCK2 STK17A TCF7 THEMIS TNFAIP3 TOB1

Column: 41467_2025_59411_MOESM6_ESM.xlsx-annotated_clusters-Unnamed_4
Genes (94): AFF3 ARPC3 BANK1 BCL11A BCL7A BIRC3 BLK BLNK BTK CCDC50 CD19 CD22 CD24 CD37 CD40 CD52 CD72 CD74 CD79A CD79B CD81 CIITA CLMB CXCR4 CXXC5 CYB561A3 CYBA EAF2 EBF1 FCER2 FCRL1 FCRL2 FCRL5 FCRLA GAPT GNG7 HLA-DMA HLA-DMB HLA-DOB HLA-DPA1 HLA-DPB1 HLA-DQA1 HLA-DQB1 HLA-DRA HLA-DRB1 HLA-DRB5 HVCN1 IKZF3 IRF8 KIAA0040 LAT2 LTB LY86 LYN MEF2C MS4A1 MTPN MTSS1 MZB1 NCF1 NIBAN3 ORAI2 P2RX5 PAX5 PCDH9 PDLIM1 PHACTR1 PLD4 PLEKHA2 PLPP5 POU2F2 PPP1R14A PRKCB PTMA QRSL1 RALGPS2 RPS11 SMIM14 SNX2 SNX3 SP140 SPIB STRBP STX7 SWAP70 TCF4 TCL1A TNFRSF13C TPD52 TRIM38 TSPAN13 VPREB3 YBX3 ZCCHC7

Column: 41467_2025_59411_MOESM6_ESM.xlsx-annotated_clusters-Unnamed_6
Genes (99): ABCB9 ANXA2 ARF4 CALR CANX CD38 CD79A CLIC1 CLPTM1L COPE CRELD2 CYBA DAD1 DCPS DDOST DERL1 DERL3 DNAJB11 DNAJC3 EAF2 ELL2 ERLEC1 FKBP11 FKBP2 GMPPB HDLBP HERPUD1 HM13 HSP90B1 HSPA5 IDH2 ISG20 ITM2C JCHAIN KDELR1 KDELR2 LMAN1 LMAN2 LRRC59 MAN1A1 MANF MEF2C MLEC MTDH MYDGF MZB1 NT5DC2 OSTC P4HB PDIA4 PDIA6 PDXK PLPP5 POU2AF1 PPIB PRDM1 PRDX4 RABAC1 RPN1 RPN2 RRBP1 SDF2L1 SEC11C SEC14L1 SEC24D SEC61A1 SEC61B SEC61G SEL1L3 SELENOS SLAMF7 SLC44A1 SPATS2 SPCS1 SPCS2 SPCS3 SRM SRPRB SSR1 SSR2 SSR3 SSR4 SUB1 TENT5C TMBIM6 TMED10 TMED9 TMEM208 TMEM258 TNFRSF13B TNFRSF17 TPD52 TRAM1 TXNDC11 UBE2J1 VCP VOPP1 XBP1 ZBP1

Column: 41467_2025_59411_MOESM6_ESM.xlsx-annotated_clusters-Unnamed_8
Genes (100): ABHD17A ACTB ACTN4 ADGRG1 APMAP APOBEC3G ARHGAP9 ARL4C ARPC2 ARPC5L B2M BIN2 C12orf75 C1orf21 CALM1 CCL4 CCL5 CD160 CD247 CD300A CD63 CD7 CD81 CD99 CEP78 CFL1 CHST12 CLIC1 CLIC3 CMC1 CST7 CTSC CTSW CX3CR1 CYBA CYRIB DHRS7 DOK2 EFHD2 FCER1G FCGR3A FGFBP2 FLNA GNLY GSTP1 GZMA GZMB GZMH GZMM H3-3B HCST HLA-A HLA-B HLA-C HOPX ID2 IFITM2 IGFBP7 IL2RB ITGAL ITGB2 JAK1 KLRB1 KLRC1 KLRD1 KLRF1 LCP1 MATK MBP MYBL1 MYL12A MYO1F NKG7 PFN1 PLAAT4 PLAC8 PLEK PRF1 PTGDR PTPN12 PYHIN1 RAP1B RHOC RUNX3 S1PR5 SAMD3 SH2D1B SH3BGRL3 SPON2 SRGN STOM SYNE1 TBX21 TGFB1 TPST2 TTC38 TYROBP UBB XCL2 ZEB2

Column: 41467_2025_59411_MOESM6_ESM.xlsx-annotated_clusters-Unnamed_10
Genes (100): ACTB AHNAK AIF1 ANXA1 ANXA2 ANXA5 AP1S2 APLP2 ASAH1 BRI3 CD14 CD36 CD68 CEBPB CEBPD CFD CFP CLEC7A COTL1 CSF3R CST3 CSTA CTSD CTSS CTSZ CYBA CYBB DMXL2 DUSP1 DUSP6 EFHD2 EVI2B FCER1G FCN1 FGL2 FGR FLNA FOS FOSB FTH1 FTL GAPDH GNAI2 GRN GSTP1 HLA-DRA IGSF6 IQGAP1 ITGB2 JAML KCTD12 KLF4 KLF6 LCP1 LGALS1 LGALS3 LST1 LYN LYZ MARCKS MCL1 MNDA MPEG1 MS4A6A MYO1F NAMPT NCF1 NCF2 OAZ1 PSAP PTPRE PYCARD RNF130 S100A10 S100A11 S100A12 S100A4 S100A6 S100A8 S100A9 SAT1 SDCBP SERPINA1 SERPINB1 SH3BGRL3 SLC11A1 SPI1 SRGN STXBP2 TALDO1 TKT TNFRSF1B TNFSF13B TSPO TYMP TYROBP VCAN VIM VSIR ZEB2

Column: 41467_2025_59411_MOESM6_ESM.xlsx-annotated_clusters-Unnamed_12
Genes (100): ACTB AIF1 ANXA2 ANXA5 APOBEC3A ASAH1 BRI3 C1orf162 C5AR1 CALM2 CASP1 CD68 CD74 CDKN1C CEBPB CFD CLEC7A CLIC1 COTL1 CPPED1 CSF1R CST3 CTSS CTSZ CYBA CYBB DUSP1 DUSP6 EFHD2 EMP3 EVI2B FCER1G FCGR3A FCN1 FGL2 FGR FLNA FTH1 FTL GNAI2 HLA-DPA1 HLA-DRA HLA-DRB1 IFITM2 IFITM3 IGSF6 LCP1 LGALS1 LILRB2 LRRC25 LRRFIP1 LST1 LYN LYST LYZ MAFB MARCKS MNDA MS4A7 MYO1F NAMPT NCF2 NFKBIZ NPC2 OAZ1 PECAM1 PILRA PLEK POU2F2 PSAP PTP4A2 PTPN6 PYCARD S100A10 S100A11 S100A4 S100A6 S100A9 SAT1 SERPINA1 SH3BGRL3 SLC11A1 SPI1 SRGN STXBP2 TCF7L2 TIMP1 TKT TNFRSF1B TNFSF10 TNFSF13B TPM3 TSPO TYMP TYROBP VASP VIM VSIR WARS1 ZEB2

Column: 41467_2025_59411_MOESM6_ESM.xlsx-annotated_clusters-Unnamed_14
Genes (102): ACTB ACTG1 ACTR2 AHNAK AIF1 ALDH2 ANXA1 ANXA2 ANXA5 AP1S2 AP2S1 ARPC1B ARPC2 ARPC3 ATP6V0B BRI3 C1orf162 CALM2 CAPG CCDC88A CD74 CEBPD CFL1 CFP CIITA CLEC10A CLIC1 COTL1 CPVL CST3 CSTB CTSH CTSS CTSZ CYBA EFHD2 FCER1A FCER1G FCGRT FGL2 FOS FTH1 FTL GAPDH GDI2 GLIPR1 GNAI2 GRN GSTP1 H3-3A HLA-DMA HLA-DMB HLA-DPA1 HLA-DPB1 HLA-DQA1 HLA-DQB1 HLA-DRA HLA-DRB1 IGSF6 ITGB2 JAML KLF4 LCP1 LGALS1 LGALS2 LSP1 LST1 LYZ MACROH2A1 MNDA MYL6 OAZ1 PFN1 PRELID1 PSAP PTPRE PYCARD RAB11FIP1 RAB32 RAC1 RNF130 RNH1 S100A10 S100A11 S100A4 S100A6 SAMHD1 SAT1 SH3BGRL3 SLC25A3 SPI1 SRGN TIMP1 TNFSF13B TPI1 TSPO TYMP TYROBP VAMP8 VIM YBX1 ZFP36

Column: 41467_2025_59411_MOESM6_ESM.xlsx-annotated_clusters-Unnamed_16
Genes (100): ALOX5AP APP BCL11A C12orf75 CALM2 CCDC186 CCDC50 CCDC88A CD164 CD2AP CD4 CD68 CD74 CLEC4C CLIC3 CNPY3 CST3 CTSB CTSC CTSZ CYB561A3 CYBA CYBB DERL3 DNASE1L3 ERP29 FCER1G FCHSD2 FKBP2 FTH1 GAPT GNAS GPR183 GRN GZMB HERPUD1 HLA-DMA HLA-DPA1 HLA-DPB1 HLA-DRA HLA-DRB1 HSP90B1 IL3RA IRF7 IRF8 ITM2C JAML JCHAIN LILRA4 LILRB4 MAP1A MAPKAPK2 MPEG1 MZB1 NIBAN3 NPC2 OFD1 PARK7 PLAC8 PLD4 PLEK PLP2 PPIB PPP1R14B PSAP PTCRA PTPRE RAB11FIP1 RNASE6 RNASET2 RRBP1 RUNX2 SCT SEC61B SELENOS SERPINF1 SLC15A4 SMPD3 SPCS1 SPIB SRGN SRP14 SSR3 SSR4 STMN1 TAGLN2 TCF4 TGFBI TPM2 TRAM1 TSPAN13 TXN TYROBP UBE2J1 UGCG UNC93B1 VAMP8 VEGFB VIM ZFAT

Column: 41467_2025_59411_MOESM6_ESM.xlsx-annotated_clusters-Unnamed_18
Genes (101): ADIPOR1 AHSP ALAS2 ANKRD9 ATP6V1D BCL2L1 BLVRB BNIP3L BPGM BSG CAT CCNDBP1 CISD2 DCAF12 DMTN DPM2 E2F2 EIF1AY EIF1B EIF2AK1 EMC3 EPB42 FBXO7 FBXO9 FECH FIS1 FKBP8 FOXO3 GABARAPL2 GLRX5 GLUL GMPR GSPT1 GUK1 GYPA GYPB GYPC HAGH HBA1 HBA2 HBB HBD HBG1 HBG2 HBM HBQ1 HEMGN HMBS IFI27 IFIT1B ISCA1 KLF1 KRT1 LPIN2 LYL1 MAP1LC3B MAP2K3 MIMS2 MKRN1 MPP1 MXI1 MYL4 NCOA4 NFE2 NFIX OAZ1 OSBP2 PIM1 PITHD1 PNP PRDX2 RAD23A RBM38 RBX1 RIOK3 RNF10 SELENBP1 SLC25A37 SLC25A39 SLC2A1 SLC4A1 SMIM1 SNCA STOM STRADB TALDO1 TCP11L2 TENT5C TERF2IP TESC TMCC2 TOP1 TRIM58 TSPAN5 UBB UBE2B UBE2H UROD WNK1 YBX3 YOD1

Column: 41467_2025_59411_MOESM6_ESM.xlsx-annotated_clusters-Unnamed_20
Genes (97): ACTG1 AIF1 ANKRD28 ANP32B APEX1 ATP5MC2 BEX3 BST2 BTF3 C1QTNF4 CD34 CD63 CD82 CD99 CDK6 CLIC1 COMT CRHBP CYTL1 DDAH2 DYNLL1 EBPL EEF2 EGFL7 EIF3E ENO1 ETV6 FABP5 GAPDH GSTP1 H3-3A HINT1 HLA-DRA HMGA1 HMGB1 HMGN3 HNRNPA1 HSP90AA1 HSP90AB1 HSPD1 IGF2BP2 IQGAP2 ITM2C LAPTM4B LEPROT LIMS1 LMO2 LUC7L3 LYL1 MACROH2A1 MBOAT7 MSI2 MSRB3 MTURN MYB NPM1 NPR3 NREP NRIP1 PCBP2 PEBP1 PNN PRDX1 PRDX6 PRSS57 PTMS RAB13 RACK1 RPL24 RPL5 RPL7A RPLP0 RPS3 SERPINB1 SERPINB6 SET SLC25A3 SMIM24 SNRPE SOX4 SPINK2 SPINT2 SPN STMN1 SYPL1 TAGLN2 TALDO1 TFDP2 TKT TSC22D1 TUBB TXN UBB VAMP8 YBX3 YWHAE ZNRF1

Column: 41467_2025_59411_MOESM6_ESM.xlsx-annotated_clusters-Unnamed_22
Genes (100): ACRBP AKAP19 ARF1 ARHGAP18 BEX3 CALM3 CARD19 CAVIN2 CCL5 CD9 CDKN2D CLEC1B CLU CMTM5 CTSA CTTN DAB2 EIF2AK1 ESAM ETFA F13A1 FERMT3 FTH1 FTL GMPR GNAS GNG11 GP9 GPX4 GRAP2 GSTO1 H2AC6 H2BC11 H3-3A H3C10 ILK ITGA2B ITM2B KIF2A LAMTOR1 LGALSL LIMS1 LMNA LYL1 MAP3K7CL MAX MMD MPIG6B MPP1 MTURN MYL12A MYL6 MYL9 NAP1L1 NCOA4 NRGN NT5C3A OAZ1 ODC1 OST4 PDLIM1 PF4 PGRMC1 PLEKHO1 PPBP PRDX6 PRKAR2B PTCRA PTPN18 RAB11A RAB27B RAB32 RAP1B RGS10 RGS18 RUFY1 SAT1 SH3BGRL3 SLC40A1 SMIM5 SMOX SNCA SPARC STOM TAGLN2 TALDO1 TGFB1 TIMP1 TLN1 TMEM140 TMEM40 TPM1 TPM4 TREML1 TSC22D1 TUBA1C TUBA4A TUBB1 VCL YWHAH

Column: 41467_2025_59411_MOESM7_ESM.xlsx-PBMCs-Supplementary_Data_5a_Top_100_Differentially_Expressed_Genes_DEGs_between_infected_G2_G3_and_healthy_controls_in_PBMCs
Genes (100): ADAR B2M BST2 CD164 CHMP5 CMPK2 CNBP DDX60 DDX60L DRAP1 DTX3L EIF2AK2 EIF4A2 EPSTI1 GBP1 GIMAP4 GIMAP7 H1-10 H1-4 H3-3B HERC5 HERC6 HLA-A HLA-B HLA-C HLA-E HLA-F HMGN2 HNRNPA2B1 HNRNPA3 HNRNPDL IFI16 IFI35 IFI44 IFI44L IFI6 IFIH1 IFIT1 IFIT2 IFIT3 IFITM1 IFITM2 IFITM3 IRF7 IRF9 ISG15 ISG20 LAP3 LY6E MT2A MX1 MX2 MYL12A NMI NT5C3A NUCLEOLIN OAS1 OAS2 OAS3 PARP14 PARP9 PHF11 PIM1 PLAC8 PLSCR1 PSMB8 PSMB9 PSME2 PTMA PTPRC RBX1 RIPOR2 RNF213 RPS4Y1 RSAD2 S100A11 SAMD9 SAMD9L SHISA5 SLFN5 SMCHD1 SP100 SP110 SRSF3 SRSF5 STAT1 STAT2 SUB1 TMEM123 TNFSF10 TPM3 TRIM22 TXNIP UBALD2 UBC UBE2L6 USP15 USP18 UTRN XAF1

Column: 41467_2025_59411_MOESM7_ESM.xlsx-CD14_mo-Supplementary_Data_5b_Top_100_Differentially_Expressed_Genes_DEGs_between_infected_G2_G3_and_healthy_controls_in_CD14_monocytes
Genes (100): ADAR APOBEC3A B2M BLVRA BST2 C1orf162 C3AR1 CCR1 CD163 CFL1 CHMP5 CMPK2 CTSD DDX60 DDX60L DTX3L EIF2AK2 EPSTI1 FTL GBP1 GIMAP4 GIMAP7 GRN H1-0 H1-4 H3-3B HERC5 HLA-A HLA-B HLA-C IFI16 IFI27 IFI35 IFI44 IFI44L IFI6 IFIH1 IFIT1 IFIT2 IFIT3 IFITM1 IFITM2 IFITM3 IRF7 ISG15 ISG20 LAP3 LGALS1 LGALS9 LY6E MNDA MT2A MX1 MX2 MYL12A NT5C3A OAS1 OAS2 OAS3 OASL PARP14 PARP9 PLAC8 PLSCR1 RETN RIGI RNASE2 RNF213 RPL28 RPS4Y1 RSAD2 S100A4 S100A8 S100A9 SAMD9 SAMD9L SELL SERPINA1 SERPINB1 SERPING1 SHISA5 SIGLEC1 SMCHD1 SP100 SP110 SSB STAT1 STAT2 TIMP1 TMEM123 TMSB10 TNFSF10 TNFSF13B TRIM22 TYMP UBE2L6 USP18 WSB1 XAF1 ZCCHC2

Column: 41467_2025_59411_MOESM7_ESM.xlsx-CD16_mo-Supplementary_Data_5c_Top_100_Differentially_Expressed_Genes_DEGs_between_infected_G2_G3_and_healthy_controls_in_CD16_monocytes
Genes (99): ADAR APOBEC3A AQP9 B2M BACH1 CCR1 CD300E CD53 CHMP5 CMPK2 CX3CR1 DDX60L EFHD2 EIF2AK2 EMP3 EPSTI1 EVI2B FGL2 FPR1 GBP1 GIMAP4 GIMAP7 H3-3B HERC5 HLA-A HLA-B HLA-DRB5 IER5 IFI16 IFI35 IFI44 IFI44L IFI6 IFIH1 IFIT1 IFIT2 IFIT3 IFITM1 IFITM2 IFITM3 IRF7 ISG15 ISG20 ITM2B JAML LILRB2 LY6E LYZ MARCKS MNDA MS4A6A MT2A MX1 MX2 NCF1 NMI NT5C3A OAS1 OAS2 OAS3 OASL PARP14 PARP9 PLAC8 PLEK PLSCR1 PSAP PSMB9 RABGAP1L RIGI RIPOR2 RNF213 RSAD2 S100A11 S100A6 S100A8 S100A9 SAMD9 SAMD9L SELL SERPINA1 SERPING1 SIGLEC1 SMCHD1 SP100 SP110 SRGN STAT1 STAT2 TIMP1 TMEM123 TMSB10 TNFSF10 TNFSF13B TRIM22 TXNIP TYROBP USP18 XAF1

Column: 41467_2025_59411_MOESM7_ESM.xlsx-cDC-Supplementary_Data_5d_Top_100_Differentially_Expressed_Genes_DEGs_between_infected_G2_G3_and_healthy_controls_in_cDCs
Genes (99): ADAR APOBEC3A ARPC5 B2M BST2 CAPZA1 CFL1 CHMP5 CLIC1 CMPK2 CNBP DDX3Y DDX60 DRAP1 EIF2AK2 EPSTI1 FYB1 GBP1 GIMAP7 H1-0 H3-3B HELZ2 HERC5 HLA-A HLA-B HLA-C HLA-DRB5 HLA-E HSH2D IFI16 IFI27 IFI35 IFI44 IFI44L IFI6 IFIH1 IFIT1 IFIT3 IFITM1 IFITM2 IFITM3 IRF7 ISG15 ISG20 LAP3 LGALS9 LY6E MNDA MT2A MX1 MX2 MYL12A MYL12B NMI NT5C3A OAS1 OAS2 OAS3 OASL OTOF PARP14 PARP9 PHF11 PLAC8 PLEK PLSCR1 PPA1 PSMA3 PSMA4 PSMB8 PSMB9 PSME1 PSME2 PTPRC RABGAP1L RBX1 RNF213 RPS4Y1 RSAD2 SAMD9 SAMD9L SAP18 SIGLEC1 SP100 SP110 SPI1 SRP14 SSB STAT1 TAP1 TNFSF10 TRIM22 TRIM38 TXNIP TYMP UBE2L6 UBXN1 UCP2 XAF1

Column: 41467_2025_59411_MOESM7_ESM.xlsx-pDC-Supplementary_Data_5e_Top_100_Differentially_Expressed_Genes_DEGs_between_infected_G2_G3_and_healthy_controls_in_pDCs
Genes (100): ADAR ARHGAP25 ARPC2 B2M BAZ1A BST2 CD38 CHMP5 CLEC2B CMPK2 CNBP COX5A DNAJA1 DRAP1 EIF2AK2 EPSTI1 FCHSD2 GAPT GNG5 GPR65 H3-3B HERC5 HESX1 HLA-A HLA-B HLA-C HLA-E HLA-F HSH2D IDH3A IFI16 IFI27 IFI35 IFI44 IFI44L IFI6 IFITM2 IGSF6 ISG15 ISG20 ITGA4 LAP3 LGALS9 LGMN LY6E MNDA MX1 MX2 MYD88 NAMPT NAPA NMI NPM1 NT5C3A NUCKS1 OAS1 OAS2 P2RY6 PARP14 PARP9 PFKP PHF11 PIM3 PLAC8 PLEK PLSCR1 PSMB8 PSMB9 PSMD7 PSME2 PTMA RBCK1 RGS2 RNF213 RSAD2 S100A6 SAMD9 SAMD9L SELL SLFN5 SMC6 SNX6 SOD1 SP100 SP110 SPATS2L STAT1 STAT2 SUB1 TAP1 TNFSF10 TNFSF13B TRIM22 TYMP UBE2E1 UBE2L6 UNC93B1 USP18 XAF1 XRN1

Column: 41467_2025_59411_MOESM7_ESM.xlsx-NK_cells-Supplementary_Data_5f_Top_100_Differentially_Expressed_Genes_DEGs_between_infected_G2_G3_and_healthy_controls_in_NK_cells
Genes (100): ADAR BST2 BTN3A2 CD38 CD48 CHMP5 CMPK2 CTSS DDIT4 DDX60 DDX60L DRAP1 DTX3L EIF2AK2 EPSTI1 GIMAP4 GIMAP7 GZMB H1-10 H1-2 H1-3 H1-4 H3-3B HERC5 HERC6 HLA-A HLA-B HLA-C HLA-E HLA-F HNRNPA2B1 HSH2D IFI16 IFI35 IFI44 IFI44L IFI6 IFIT1 IFIT3 IFITM1 IFITM2 IFITM3 IRF7 IRF9 ISG15 ISG20 KLRD1 LGALS1 LGALS9 LY6E MT2A MX1 MX2 MYOM2 N4BP1 NMI NT5C3A OAS1 OAS2 OAS3 OASL PARP14 PARP9 PHF11 PLAC8 PLEK PLSCR1 PPM1K PRF1 PSMB8 PSMB9 RIPOR2 RNF213 RPL28 RPS4Y1 RSAD2 S100A11 SAMD9 SAMD9L SAMHD1 SETX SHISA5 SLFN5 SMCHD1 SP100 SP110 STAT1 TAP1 TMEM123 TNFSF10 TRIM22 TRIM38 TXNIP TYMP UBE2L6 USP15 USP18 UTRN XAF1 ZBP1

Column: 41467_2025_59411_MOESM7_ESM.xlsx-CD4_T_cells-Supplementary_Data_5g_Top_100_Differentially_Expressed_Genes_DEGs_between_infected_G2_G3_and_healthy_controls_in_CD4_T_cells
Genes (100): ADAR B2M BST2 CALR CD164 CHMP5 CLEC2D CNBP CYLD DDX5 DDX60 DRAP1 DTX3L EIF2AK2 EIF4A2 EPSTI1 GBP1 GIMAP4 GIMAP7 H3-3B HERC6 HLA-A HLA-B HLA-C HLA-E HLA-F HMGN2 HNRNPA2B1 HNRNPA3 HNRNPDL HSP90AB1 HSPA8 IFI16 IFI35 IFI44 IFI44L IFI6 IFIT1 IFIT3 IFITM1 IFITM2 IL6ST IRF7 IRF9 ISG15 ISG20 LY6E MT2A MX1 MX2 MYC MYL12A NMI NUCLEOLIN OAS1 OAS2 PARP14 PARP9 PHF11 PIM1 PLAC8 PLSCR1 PPIB PSMB8 PSMB9 PSME2 PTMA PTPRC RIPOR2 RNF213 RPL28 RPS4Y1 RSAD2 SAMD9 SAMD9L SAMHD1 SELL SERBP1 SLFN5 SMCHD1 SP100 SP110 SRSF3 SRSF5 SRSF7 STAT1 STK17B TMEM123 TMSB4X TNFSF10 TPM3 TRAT1 TRIM22 TXNIP UBALD2 UBC UBE2L6 USP15 UTRN XAF1

Column: 41467_2025_59411_MOESM7_ESM.xlsx-CD8_T_cells-Supplementary_Data_5h_Top_100_Differentially_Expressed_Genes_DEGs_between_infected_G2_G3_and_healthy_controls_in_CD8_T_cells
Genes (100): ACTB ADAR B2M BST2 CALM1 CALR CCDC85B CD247 CDC42 CFL1 CLIC1 CORO1A CYBA DDIT4 DDX60 DRAP1 EIF2AK2 EIF4A2 EIF5 ENO1 EPSTI1 GIMAP4 GIMAP7 H1-10 H1-4 H2AZ1 H3-3B HLA-A HLA-B HLA-C HLA-E HLA-F HMGB1 HMGN2 HNRNPA2B1 HNRNPA3 HNRNPDL HNRNPF HSP90AA1 HSP90AB1 ID2 IFI16 IFI35 IFI44 IFI44L IFI6 IFIT1 IFITM1 IFITM2 IRF7 ISG15 ISG20 LCP1 LY6E MT2A MX1 MX2 MYL12A MYL12B NUCLEOLIN OAS1 OAS2 PARP9 PFN1 PLSCR1 PPIA PPIB PSMB8 PSMB9 PSME2 PTMA RAC2 RAN RNF213 RPL28 RPS4Y1 RSAD2 SAMD9 SAMD9L SERBP1 SLFN5 SMCHD1 SP100 SP110 SRSF3 SRSF5 SRSF7 STAT1 SUB1 SUMO2 TMSB4X TRIM22 TXNIP UBALD2 UBB UBC UBE2L6 UTRN VIM XAF1

Column: 41467_2025_59411_MOESM7_ESM.xlsx-B_cells-Supplementary_Data_5i_Top_100_Differentially_Expressed_Genes_DEGs_between_infected_G2_G3_and_healthy_controls_in_B_cells
Genes (98): ADAR B2M BST2 CD72 CD79B CHMP5 CLEC2D CMPK2 CNBP COX5A DDX60 DDX60L DRAP1 DTX3L EIF2AK2 EIF4A2 EPSTI1 H1-2 H1-4 H3-3B HERC5 HERC6 HLA-A HLA-B HLA-C HLA-DRB5 HLA-E HLA-F HMGN2 HNRNPA2B1 HNRNPDL HSH2D IFI16 IFI35 IFI44 IFI44L IFI6 IFIH1 IFIT1 IFIT2 IFIT3 IFITM1 IFITM2 IRF7 IRF9 ISG15 ISG20 LAP3 LGALS9 LY6E MRPS18C MS4A1 MX1 MX2 MYL12A MZB1 NMI NT5C3A OAS1 OAS2 PARP14 PARP9 PHF11 PLAC8 PLEKHA2 PLSCR1 PPM1K PSMB9 PSME2 PTMA RBX1 RNF213 RPS4Y1 RSAD2 SAMD9 SAMD9L SERBP1 SHISA5 SLFN5 SMCHD1 SP100 SP110 STAT1 STAT2 SUB1 TCF4 TCL1A TMEM123 TRIM22 TXNIP TYMP UBE2L6 USP15 USP18 UTRN VPREB3 XAF1 ZNF92

Column: 41467_2025_59411_MOESM8_ESM.xlsx-6a_CD14_Monocytes-Supplementary_Data_6a_Top_100_Differentially_Expressed_Genes_DEGs_in_each_CD14_monocyte_subcluster_n_4
Genes (101): AHNAK AP1S2 ARL4C BTF3 CD4 CD44 CD74 CD99 CIITA CPVL CRIP1 CSF1R EEF1A1 EEF1B2 EEF2 EIF1 EIF3E EIF3F EIF3L EIF4B FTH1 GSTP1 HLA-DMA HLA-DMB HLA-DPA1 HLA-DPB1 HLA-DQA1 HLA-DQB1 HLA-DRA HLA-DRB1 HSP90AB1 HSPA8 JUND LGALS2 LMNA MT-ATP6 MT-CO3 MT-CYB NACA NAP1L1 NPM1 PABPC1 PID1 PTMA RACK1 RPL10 RPL10A RPL11 RPL13 RPL13A RPL14 RPL15 RPL18 RPL18A RPL19 RPL21 RPL22 RPL23 RPL23A RPL26 RPL27A RPL29 RPL3 RPL30 RPL32 RPL4 RPL5 RPL6 RPL7 RPL7A RPL8 RPL9 RPLP0 RPLP1 RPS11 RPS13 RPS14 RPS16 RPS18 RPS2 RPS23 RPS24 RPS27 RPS27A RPS3 RPS3A RPS4X RPS5 RPS6 RPS7 RPS8 RPSA S100A10 SLC25A5 SLC25A6 TAGLN2 TPPP3 TPT1 YBX1 YBX3 ZDHHC1

Column: 41467_2025_59411_MOESM8_ESM.xlsx-6a_CD14_Monocytes-Unnamed_2
Genes (101): ADAR APOBEC3A B2M BCL2A1 BLVRA BST2 CCL2 CCR1 CD14 CHMP5 CLU CMPK2 DDX60 DDX60L DRAP1 EIF2AK2 EPSTI1 FCER1G FCGR1A FCN1 FFAR2 FPR1 GBP1 GBP4 GIMAP4 H3-3B HERC5 HLA-A HLA-B IFI16 IFI27 IFI35 IFI44 IFI44L IFI6 IFIH1 IFIT1 IFIT2 IFIT3 IFITM1 IFITM2 IFITM3 IL1RN IRF7 ISG15 ISG20 LAP3 LGALS3BP LGALS9 LY6E MARCKS MNDA MT2A MX1 MX2 NMI NT5C3A OAS1 OAS2 OAS3 OASL OTOF PARP14 PARP9 PIM3 PLAC8 PLEK PLSCR1 PSMB9 PSME2 RIGI RNF213 RPL28 RSAD2 S100A11 S100A4 S100A8 S100A9 SAMD9 SAMD9L SAT1 SELL SERPINA1 SERPING1 SIGLEC1 SP110 SRGN STAT1 STAT2 TAP1 TMEM123 TMSB10 TNFSF10 TNFSF13B TRIM22 TYMP UBE2L6 USP18 VAMP5 XAF1 ZBP1

Column: 41467_2025_59411_MOESM8_ESM.xlsx-6a_CD14_Monocytes-Unnamed_4
Genes (97): ABHD5 ACTG1 ALDH1A1 ALOX5AP AQP9 BASP1 BPI BTG1 CD36 CD44 CDA CDC42EP3 CKAP4 CLEC4D CLEC5A CR1 CSF3R CSTA CTSS CXCL8 CYP1B1 DDX5 EEF1A1 EIF1 EIF3L EIF4B EMB F5 FCAR FOLR3 FOS GCA GNG2 IRS2 ITGAM IVNS1ABP JAML JUN LRRK2 LTA4H LYZ MAP4K4 MCEMP1 MCL1 MEGF9 METTL9 MT-ATP6 MT-CO1 MT-CO2 MT-CO3 MT-CYB MT-ND1 MT-ND2 MT-ND3 MT-ND4 NAMPT ORM1 PABPC1 PADI2 PADI4 PCNX1 PNRC1 PROK2 PYGL QPCT RAB11FIP1 RAB27A RBP7 RFLNB RGS2 RPL21 RPL34 RPL39 RPL5 RPL7 RPLP1 RPS24 RPS27A RPS3A RTN3 S100A12 S100A8 S100A9 SGK1 SLC2A3 SOD2 SORL1 STEAP4 STK17B TKT TMEM170B TPT1 TREM1 VCAN VNN2 WLS YPEL5

Column: 41467_2025_59411_MOESM8_ESM.xlsx-6a_CD14_Monocytes-Unnamed_6
Genes (97): ADAMTS2 ADAR AGFG1 ALOX15B AREG ARL4A ASPH BLVRB C1orf162 CD163 CEBPD CLEC4E CMPK2 COX6C COX7C CSGALNACT2 EIF2AK2 ENO1 EPSTI1 FKBP5 FLT3 FMN1 FN1 GIMAP7 GLRX H1-0 H1-3 H1-4 HCLS1 HLA-C HMGB2 IFI16 IFI27 IFI44 IFI44L IFI6 IFIT1 IFIT3 IFITM2 IFITM3 IFNGR1 IL1R2 ISG15 JDP2 LY6E MACROH2A1 MAOA MFGE8 MGST1 MX1 MX2 MYL12A OAS2 PARP14 PARP9 PHC2 PLBD1 PSMA7 PTEN RBP7 RIPOR2 RNASE2 RNF213 ROCK1 RPL28 RPL31 RPL35 RPL37A RPL38 RPS15 RPS19 RPS20 RPS26 RPS29 RPS4Y1 S100P SAMD9L SAP30 SIGLEC1 SLA SMAP2 SP110 SPTLC2 STAT1 THBS1 TLN1 TMEM123 TMIGD3 TMT1A TRIM14 TRIM22 TUT7 USP15 UTRN XAF1 ZBTB16 ZCCHC2

Column: 41467_2025_59411_MOESM8_ESM.xlsx-6b_CD16_Monocytes-Supplementary_Data_6b_Top_100_Differentially_Expressed_Genes_DEGs_in_each_CD16_monocyte_subcluster_n_3
Genes (100): ADAR AIM2 APOBEC3A AQP9 B2M BACH1 CCR1 CD300E CHMP5 CMPK2 CTSL CX3CR1 DDX60 DDX60L DTX3L DYNLT1 EIF2AK2 EPSTI1 FCGR3B FPR1 GBP1 GBP4 GIMAP4 GIMAP7 H2AC6 HELZ2 HERC5 HES4 HLA-A HLA-B HLA-DRB5 IFI16 IFI27 IFI35 IFI44 IFI44L IFI6 IFIH1 IFIT1 IFIT2 IFIT3 IFIT5 IFITM1 IFITM2 IFITM3 IRF7 ISG15 ISG20 ITM2B LAP3 LILRB2 LY6E MARCKS MNDA MS4A4A MT2A MX1 MX2 NCF1 NEXN NMI NT5C3A OAS1 OAS2 OAS3 OASL PARP14 PARP9 PLAC8 PLEK PLSCR1 PSMB9 RABGAP1L RIGI RNF213 RSAD2 S100A11 S100A6 S100A8 SAMD9 SAMD9L SELL SERPINA1 SERPING1 SIGLEC1 SMCHD1 SP100 SP110 SPATS2L STAT1 STAT2 TMEM123 TMSB10 TNFSF10 TNFSF13B TRIM22 UBE2L6 USP18 XAF1 ZBP1

Column: 41467_2025_59411_MOESM8_ESM.xlsx-6b_CD16_Monocytes-Unnamed_2
Genes (99): ACTG1 AHNAK BTF3 CCNI COTL1 EEF1A1 EEF1B2 EEF2 EIF1 EIF3E EIF3F EIF3K EIF3L EIF4B GNAS HIGD2A HNRNPA1 MT-ATP6 MT-CO1 MT-CO2 MT-CO3 MT-CYB MT-ND4 MT-ND5 NACA NAP1L1 NOP53 PABPC1 RACK1 RBM3 RHOC RPL10 RPL10A RPL11 RPL12 RPL13 RPL13A RPL14 RPL15 RPL18 RPL18A RPL19 RPL21 RPL22 RPL23 RPL23A RPL24 RPL26 RPL27 RPL27A RPL29 RPL3 RPL30 RPL32 RPL34 RPL35 RPL35A RPL37 RPL37A RPL4 RPL5 RPL6 RPL7 RPL7A RPL8 RPL9 RPLP0 RPLP1 RPLP2 RPS11 RPS12 RPS13 RPS14 RPS15A RPS16 RPS18 RPS19 RPS2 RPS20 RPS23 RPS24 RPS25 RPS27 RPS27A RPS3 RPS3A RPS4X RPS5 RPS6 RPS7 RPS8 RPSA SLC25A5 SLC25A6 TESC TOMM7 TPT1 UBA52 YBX1
